Gene lists read by software from the paper's tables and supplementary files (Rummagene). Names were converted to human gene symbols, whatever the organism studied; row order is not kept.

Genes (21): FOSL1, FOXO1, ESR1, GATA3, FOXO4, GATA2, JUN, GATA1, WT1, TEAD4, TEAD3, FOXO3, FOSL2, RUNX2, JUNB, JUND, RUNX1, FOXO6, RUNX3, TCF21, NFE2L2
Column: pone.0251032.s003.xlsx-U2OS-Unnamed_8
Caption: were expressive in both U2OS cell lines and RPE cells in GEO profiles (see **S3 Table**)  Expression of TFs selected in this study in GEO profiles.(XLSX)  Click here for additional data file

Genes (1713): ZNF155, RNF113B, RUNX3, ZNF629, HOXA11, ETS2, ARID2, FOSL2, TUT7, ZNF436, TCF7L1, NFAT5, CCDC71, LBX2, FBXO41, TRIM3, ZXDA, ZBTB5, RAX2, ZNF770, VENTX, PAX9, USF1, WNT8B, ZNF823, ZNF214, PRDM1, ZNF668, GATA5, ZNF404, FOXR2, HOXD13, FOXA1, EWSR1, ZNF41, ZNF786, MYOG, ZNF391, PHF21A, SLC4A10, NR4A1, LCORL, ZNF319, ZNF841, RARG, ZMAT5, CBFB, ZNF507, YEATS2, YOD1, ZNF181, HOXD1, ZNF362, SOX13, ZIC3, NR3C2, TCF25, ZNF519, SATB2, ZNF711, ZBTB7A, E2F1, EMX2, NFE2L2, ZNF221, TBX19, FOXE1, CUL4B, ZNF432, NFE2, TP73, MBNL2, MLXIPL, ZEB2, HOXD9, SHOX2, ZNF134, PLXNA1, ZNF20, CHD6, ZNF366, ETV1, ZNF107, ZNF557, SMAD6, ZNF479, ZNF627, TOX2, APTX, STAT5B, ATF1, BACH2, ZNF540, HEYL, PLAGL1, ZBTB41, MYCN, ZNF513, ZNF354C, ETV3, ZNF765, NFIC, LHX9, ZNF692, ZNF681, ZNF460, CUL2, ZNF625, ZNF718, MBNL3, ZC3H6, RFX3, DNAJC21, HOXA6, CHD1, NR5A1, NEUROD2, NR1D2, DNAJC1, ATF3, ZNF526, ZNF180, ZMAT2, ETV5, H1-10, ZFPM2, ZNF414, HES1, GLI2, ASCL2, ZNF71, MLLT1, ZNF579, ZNF335, ZNF143, HIF3A, HOXD8, DLX4, NFIX, KRABD5, IKZF5, NR0B2, SHPRH, KLF9, THAP4, ZFP82, PAX5, MYC, GRHL2, PKHD1L1, ZNF14, MKRN1, ZNF714, ZFP41, LHX8, SOX14, MEIS2, FOXI1, SMAD1, ESRRG, RAPGEF5, ZMAT1, HOXC13, PBX4, ZXDC, ZBP1, NR2C1, HOXA2, REL, DACH1, ZNF426, ZNF277, MTA2, ZNF780B, E2F6, MYBL1, ZNF611, TCF20, MESP1, CENPB, ZNF541, ZNF385B, RIOK2, NOTO, ZNF326, DRAP1, ZNF222, PRR12, ZNF433, TIGD6, TSHZ1, POU3F1, SLC30A9, PRDM7, UBR4, NCOA3, ZNF544, CUX2, ELK4, BDP1, ZMAT3, SOX30, ZNF461, PLXNB3, ZNF473, ZNF704, IRX2, ZNF182, ZNF334, ZSCAN5C, RORA, HELT, ZNF141, ZNF573, ZNF571, ZNF518A, ZNF234, TFAP2B, PCSK6, NFE2L3, HOXA4, ZFP36, OVOL1, NR4A2, ZNF608, SUZ12, CEBPZ, OVOL2, KLF13, PRDM9, ZNF84, ZNF667, ZNF532, ZNF423, ZNF354A, BCL11A, ANAPC2, ZNF524, ZNF772, ESR2, KLF5, ZNF677, ZNF142, HNF4G, HNF1B, ZBED4, ZNF302, E2F5, PROX2, GCM2, NR3C1, UBE2K, CREB1, PKNOX1, MYNN, ZSCAN18, FOXK1, RFXANK, MAFG, SP140, FOXD2, ZFHX2, TCEAL8, TUB, HOXA10, ZNF701, DEK, HOXA13, FOXI2, HMGB4, POU4F3, ZNF564, SCAPER, TCF21, HDX, LYL1, POU3F3, FOXP4, SALL2, PREB, RBM5, NANOG, ZKSCAN1, FOXP2, TCF24, POU2F2, NRK, ZNF75D, ZNF747, PPP1R10, KLF7, SIX6, ZNF485, ZNF384, FOXM1, THRB, ZNF350, EZH2, ZNF329, SSH1, ZBTB25, AFF3, ZNF777, FOXH1, ZNF676, CHD2, ZNF48, KLF17, ERF, IKZF3, GTF2IRD2, SKIL, ZNF800, GTF2IRD2B, ZNF76, BNC2, TERF2IP, TUT1, TFAP2A, FOXC1, RFX6, ZNF683, COPS4, ZNF33A, E2F8, GABPA, KIAA1549, RELL2, TFAP4, ZNF419, SMARCC1, NFXL1, ZFP37, PHB2, ZNF418, ZNF133, ZNF385A, FEZF1, MAFF, ZNF709, ZNF497, NR5A2, ZFP30, GTF2H2, ARNT2, TSC22D3, DEPDC7, BNC1, ZNF652, ZNF641, THAP2, ZNF445, CPSF4, DMBX1, ZNF189, GRHL1, KLF8, ZNF778, PBX3, SP4, ZNF462, FOXC2, NOC3L, GTF2E2, ZSCAN5A, MBD2, HLF, EMX1, DVL1, ZSCAN23, ZDHHC11, NHLH1, BOLA1, ZNF264, RAPGEF4, TIGD5, ZNF587, ZNF268, TRPS1, FOXO3, ZNF705A, RCOR1, LARP1, GZF1, CLOCK, GFI1, PBX2, KLF6, PLAG1, ADAR, ETV6, HSF2, HMX1, ZNF124, H1-0, ZNF471, CAMTA2, BMAL2, BRD9, SALL4, HOXB9, SOX2, HOXC5, IFI16, TSC22D4, ANKZF1, HOXB6, ZNF514, E4F1, DMC1, PRDM13, ZNF257, DPF3, PLEKHA4, MAFA, SNAI2, ZIC2, MYF6, MACF1, PRDM6, PHOX2B, BBX, SETDB2, OTX1, ZNF619, SRY, PRDM12, ELF4, FOXO1, ZNF493, ZNF782, DUXA, NR1H3, DACH2, ZFP36L2, CEBPE, ZNF551, ID4, ZNF585A, ZNF548, DUS3L, DMAP1, SPI1, HES5, EGR1, ZIK1, THAP5, ZBTB33, ZNF18, OLIG1, SNAI3, TGIF1, AKAP8L, ZNF197, CASZ1, ZNF93, CREBL2, ZNF311, SOX9, MXD1, MBD4, ZNF496, RBM10, ZNF77, TEAD1, ZC3H11A, FOXO4, DVL3, SEBOX, HOXD12, HLX, DDIT3, ZNF593, ZNF516, ZNF154, ZBED1, WDHD1, YEATS4, HOXA7, ZBTB9, RBM26, RELA, ETV2, GLI3, CREB3, ZKSCAN3, ZSCAN5B, HEY2, AFF4, ZNF680, ZNF483, PITX1, GFI1B, HOXB3, SIM1, ZNF746, HMBOX1, ZNF296, ZNF717, ZNF530, HMGB1, ZBTB4, IRX5, ZNF16, PCGF6, ETV3L, ZNF846, PAX1, ZNF439, HOXB13, REPIN1, ZZZ3, ZFYVE26, ZNFX1, ZNF317, IRF4, TFDP3, DEPDC5, ZNF266, ZNF749, YY2, HIVEP3, ZNF605, HOXD4, AEBP2, ZNF184, AR, SHOX, CD36, SMARCA5, NEUROD6, CDC5L, ZNF280C, ZNF74, ATF5, ZNF45, ZNF560, LARP7, ZNF581, ZNF670, ZNF675, ZBTB37, ZBTB10, MAZ, ZNF138, ZNF43, TLX3, ZNF628, ZNF24, NCOA2, MEOX2, RNF125, RFX1, ZNF267, JAZF1, ZBTB47, ZNF440, ZNF8, HIC2, PAX4, ZNF217, ZFHX4, ZNF805, TCF3, GATAD2A, ZNF292, HAND1, SOX6, NR2E3, NFIL3, ZNF280D, DVL2, ZNF784, HOXB2, TOX4, IRF1, ZNF345, TGIF2, TRIT1, WIZ, ZBTB11, HOXB1, TSC22D2, RFX7, PRB3, SOHLH1, FOXB2, FOXN3, NCOR2, EHF, MRPL28, EEA1, MITF, ESR1, GMEB1, ZNF768, ZNF3, MYF5, ZNF235, ZNF449, HSF5, ZNF703, ZNF607, ZNF263, NR4A3, NR1I2, ZNF354B, ZNF843, TIPARP, FOS, ZNF598, TFEB, ZNF594, ZNF740, JRKL, ZNF358, POGZ, SIX2, MSX2, ZNF488, ID1, ZNF416, ZNF248, ZNF562, HOPX, MSX1, ADAMTS17, ZIC4, CPSF4L, JUND, ZNF135, GSC, KAT5, ZNF175, ZNF570, PARP12, ZNF688, ZFP3, NOC4L, GLIS3, UNKL, BRPF1, ZC3H7A, RFX2, LEF1, BMAL1, ZNF550, ZNF599, MBD1, PAWR, ZBTB1, SSB, SOX7, OSR2, ZNF529, CREB3L1, E2F7, FLI1, NR2F6, NPAS2, ZNF783, NR1H4, ZNF829, ZNF596, SRF, ZNF831, NPAS1, PDS5B, DMRTA2, DPF2, FOXO6, UBTF, EGR4, IKZF1, ZNF610, HMGB2, THAP9, ZNF615, POU4F1, MIER3, ZNF320, SSRP1, EZH1, ZNF454, DMRTA1, SPIC, ZNF300, USP39, TLX1, H1-5, PAX8, ZNF713, ZMAT4, UBP1, TAL2, FOXJ1, PHF20, ATXN7, RORC, FOXD3, EN1, EP400, CARHSP1, STAT6, NFATC1, INF2, GATAD2B, NR2E1, PGR, PKNOX2, ZNF79, HOXC8, ZNF665, BATF2, DSP, GRM6, MKX, SCRT1, TRAFD1, ZNF606, NKRF, CAMTA1, ZNF160, TBX1, WT1, ZNF140, DLX1, ZNF236, HOXB4, ZNF621, MEF2B, FIZ1, ZNF347, GATA3, LHX4, RAX, SOX5, DMRTC2, NEUROG1, GSX2, ZRSR2, TBX3, ZC3H4, CBLL2, MBD3, TOE1, GTF3A, SOX3, PPARA, RAD51, H1-6, ZBTB48, ZNF695, ZNF836, SOX18, ZNF626, KLF4, ZNF280B, ATF6, ZNF284, TAX1BP1, ATOH7, TBX6, POU2F3, CUL4A, ZNF117, ZNF12, OTX2, ZNF696, MEF2A, ZNF407, CHRAC1, RXRA, ATMIN, ZNF70, MBNL1, KLF14, ISL2, PAX6, ZNF212, ZNF428, ZC3H7B, ZNF451, GPATCH8, RBAK, CDX2, ATOH1, FAM170A, ZKSCAN5, TUT4, ONECUT1, BSX, ZNF490, FARSA, BMP2, SNAI1, ZNF585B, ZNF624, CRX, ZFP57, ZNF572, FOXJ2, MINK1, RNASE2, ZSCAN16, PRR3, ZNF341, RUNX1, MAFK, HP1BP3, SATB1, ZNF226, ZFP92, RUNX2, MYOD1, NEUROD4, ZBTB38, POU4F2, HOXA1, JUNB, ZNF254, PLXNB1, FOXN2, TFAM, ZNF700, VDR, FERD3L, TIGD7, SP110, NFIA, ZNF580, ZBTB3, ZNF215, DZIP1L, ZNF565, ZNF430, ZNF408, FEZF2, CIZ1, RNF138, SOX15, ETV4, MATR3, FOXJ3, FOXE3, ZBTB17, U2AF1, TIGD2, ZNF98, ZNF256, XBP1, CSDE1, ZNF337, HOXB7, ZNF501, DBP, ARX, ZNF799, PROP1, DLX5, ZC3H13, BATF3, RLF, SLC39A10, ZFX, PPP1R13L, ZNF512B, MSGN1, U2AF1L4, MNT, ZNF502, TBX20, TBX2, LCOR, IRF2, TSHZ2, FOXG1, EBF4, SREBF2, ZBTB44, HOXB8, LHX6, SMARCA1, ZNF500, KLF16, ZNF616, TCF23, RBPJL, KNTC1, ZIC5, E2F2, ESX1, PMS1, ZNF517, ETS1, TIGD3, ZNF577, DEPDC4, THAP10, PRDM2, RORB, TRMT1, ZNF75A, PPARD, IRF5, ZNF543, ZNF689, ZNF644, TRIM32, TEF, VPS72, SCML4, BCL11B, ZNF17, SMAD3, OLIG2, ZNF316, ZNF395, ZNF239, POU6F1, KLF15, ASCL3, ZNF568, HES2, MKRN2, EBF1, POU3F4, ZNF554, ZNF205, ZNF646, ZNF10, RELB, SLC2A4RG, ZNF91, ZNF200, RCOR3, ZNF101, ZSCAN21, ZNF780A, FOXL2, SP3, ZNF563, ZNF90, LGR4, HMG20A, RHOXF2, RHOXF2B, ZFHX3, ASCL1, ZNF691, IRF6, HOXD11, ZNF132, RNF114, ZNF100, MXD3, EN2, ZNF584, RNF166, PAX3, FOXB1, SRCAP, POGK, ZNF705D, HOXA9, ZNF32, MAEL, ZNF470, FOSL1, FOXD4L3, ZNF383, ZNF790, ZNF649, IKZF2, RNF113A, NCOA1, GMEB2, CREBZF, ZNF157, ZBTB7B, TFAP2C, NR6A1, HOMEZ, H1-3, TPRX1, LEUTX, ZSCAN12, ZNF528, ZNF804A, ZFAT, ATF2, PLXNA4, VAX2, XPA, ZBTB43, ZNF286A, PHOX2A, H1-2, ZNF569, NFYB, FOXN4, CREB3L3, ZFP62, NEUROD1, ZNF671, ZBTB34, ZNF521, ZNF600, ZNF792, ARID5B, HIC1, LENG9, ZNF92, MYT1L, ZNF169, HES3, PRDM16, ZFP90, SIX3, SREBF1, ZNF559, ZSCAN20, CHD9, POU1F1, ZNF467, ZNF396, ZNF487, ZNF773, ZNF512, VAX1, ZNF582, SALL3, EBF3, HMGA2, SETBP1, HMGA1, SOHLH2, LMX1A, VSX1, ZNF2, SP1, GTF2F1, NFRKB, TOX, HMG20B, LARP6, NFATC4, ATOH8, ELF2, ZNF653, TAL1, FOXD4L6, TEAD3, ZNF331, FOXF2, DBX1, ZNF7, UNK, SMARCC2, ZNF365, ZNF69, CEBPB, SPDEF, ZNF207, FOXS1, FOSB, AKAP8, ZBTB12, SIM2, ONECUT2, DHX57, HOXD10, ELK3, ZNF83, IRX4, ZNF282, ETV7, IRF3, ZNF766, ST18, ID2, TFE3, ZNF793, CDX1, HES4, GATAD1, ZNF697, LHX3, ASH1L, ZNF830, DRGX, ZNF503, BARX1, PROX1, ZNF716, GLIS2, SP8, AHCTF1, PRMT3, MEF2D, RREB1, ZFP1, PKHD1, ZNF385C, CREB3L2, ZIM2, BOLA3, HES6, ZBED3, JDP2, ZNF276, HOXC9, MIXL1, HIVEP1, HIF1A, ZBTB2, ADNP2, ZUP1, ZNF25, FOXA3, ZBTB45, HMGB3, CREB3L4, ZFP14, CTCF, POU5F1, GSX1, NR2F2, ZNF230, TCFL5, PRDM8, YBX2, GATA2, TSC22D1, OLIG3, TP63, ZNF121, MZF1, OTP, BAZ2B, ZNF622, ZNF165, ZNF620, TFDP1, PBX1, GON4L, H1-1, TFCP2, RGS7, ZNF761, ZNF81, NFIB, TEAD4, ZNF791, ZNF442, ZNF845, TBXT, ZNF219, ZC3H14, FOXA2, PLEK2, NUP42, EDF1, ELF3, DEPDC1, LHX1, FOXP3, ZC3H15, MET, ZNF420, ZNF57, ZNF394, KLF10, SP7, ZNF22, ZGPAT, ZNF566, TERF1, ZNF251, ZFPM1, HELZ, MSC, FEV, ZNF484, ZNF382, AHR, ZBED2, EIF3K, ZNF706, PAX2, EGR2, ARGFX, BACH1, TRERF1, CBLL1, CEBPA, ZNF546, ZNF774, HMX2, TBX22, PRB4, RBM20, ZNF114, ZNF480, ZSCAN1, CSDC2, SIX5, DLX2, ZNF623, ZNF28, IRF9, RPA4, ZNF80, FOXN1, NRF1, ZNF536, GCM1, NEUROG2, ZNF775, ZNF638, ZNF839, ZBTB32, ZNF669, MEOX1, DEPDC1B, PPP2R3B, GTF2F2, ZNF506, RGS6, ZBTB16, PRDM14, EPAS1, PTF1A, FGD1, BPNT1, TIGD4, PLXNC1, SP2, ZNF660, NFX1, SF3A3, HESX1, CENPT, ZNF233, BARX2, ZC3HAV1, TGIF2LX, ZHX1, MRRF, RGS11, SP5, ARNT, PRDM5, DLX3, MGMT, NFYA, ZFR2, ALX4, EVX2, ZNF273, IRF7, CDX4, ZDHHC19, E2F3, ZSCAN10, DUSP12, SCRT2, THAP7, RGS9, ATF7, ZFP42, ZNF177, ZBTB6, MIER1, PLXNA2, ZNF567, RBPJ, CREB5, HOXA3, HHEX, PRDM10, SOX1, AIRE, FAM171B, ONECUT3, POU2F1, PLAGL2, ZNF37A, DMRT3, PLXNB2, STAT1, ZNF34, SOX17, MYSM1, ZNF771, ZC3H3, TCF19, TFAP2D, RC3H1, STAT5A, IRX6, RHOXF1, FOXQ1, NFATC2, MYB, INSM2, HOXC10, ZNF708, ZNF655, TBX18, ZFP2, DR1, AKNA, HOXA5, TFEC, ZNF787, THRA, TCF4, KIN, TCF7L2, RBM22, MXD4, FOXF1, TBR1, ZSCAN22, ZKSCAN2, ZNF446, ZNF518B, ZNF491, STAT4, ZBTB22, ZFP36L1, ZNF764, TERF2, ZNF429, ZNF324, IRX1, ZNF438, PLXND1, KLF11, POLR2L, ZNF583, DLX6, ZNF415, ZNF425, ZNF333, GRHL3, CASP8AP2, MTA3, ZFP64, FARSB, CHD7, TCF15, POLE3, COPS3, ZNF174, H1-8, ZNF283, STAT2, AHDC1, ZNF547, MLX, THAP6, COPS2, ZNF444, ZNF30, CREM, ZNF398, ZNF367, ZSCAN4, NUFIP1, DOT1L, ZNF346, JUN, ZNF35, BARHL1, ZNF511, ISL1, ADNP, ZSCAN2, RC3H2, GATA4, ZNF549, TFDP2, ZNF443, ZNF664, ZNF763, CTCFL, SMAD9, ZNF318, ALX3, GPR155, SMAD4, SOX11, SMAD5, ZC3H8, FIGLA, IRX3, ERG, SOX10, ZNF146, ZNF527, PAX7, NR2C2, MXI1, MGA, ZNF486, ZNF552, HNF1A, KLF12, LARP4, SP100, REST, NFATC3, PLXNA3, ID3, CXXC1, HMX3, ZNF750, SNAPC4, BCLAF1, PSMD11, MYT1, ZNF99, MLLT3, ZNF648, ZNF654, BAZ2A, FOXD4, DMRT2, ADAMTS19, ZFP28, HOXD3, LMX1B, NR1H2, FOXD4L1, ZNF672, ZNF789, THAP3, CIC, IRF8, SOX4, E2F4, HNF4A, ZNF385D, ZNF208, ZSCAN29, FOXD4L5, HIVEP2, PATZ1, ZNF223, ZNF678, YY1, SIX1, ASCL4, RXRG, H1-4, NFKB2, KLF1, ZKSCAN4, MESP2, DBX2, NOBOX, ZNF224, HBP1, DPF1, ZC3H18, ZNF211, PRDM4, ZFP91, ZNF202, ZNF576, SSH2, BCL6B, ZNF431, LHX2, ZNF26, SMARCE1, NR1I3, DMRT1, MYBL2, ZNF682, NHLH2, ZBTB40, ZNF639, ZNF468, SOX21, NR1D1, MST1R, ZNF195, ZNF804B, SORBS2, ZNF662, ZNF555, SIX4, NCOR1, ZFY, FOXK2, THAP8, GLIS1, DMTF1, CEBPG, ZBTB46, ZNF253, BATF, RFX5, PRDM15, ZNF280A, HOXB5, ZNF674, ZNF595, ZNF558, SF3A2, GSC2, SMAD2, SOX12, EVX1, VEZF1, RCOR2, ESRRB, TBX4, RBM27, EGR3, MTA1, FBN1, MEF2C, ZFR, NFE2L1, POLE4, RBM6, ZNF44, ZNF260, TBX15, ZNF808, ZNF592, ZNF287, MIER2, RARA, CUL1, HAND2, THAP11, ZNF574, TRIM23, VSX2, RAG1, ZBTB7C, MAFB, ZNF575, GBX1, ZNF250, DZIP1, TEAD2, NR0B1, NFKB1, ZNF275, CBX2, ZNF510, SPIB, PRRX2, ZNF441, GATA1, HES7, RAPGEF3, MAF, ZNF586, ELF5, ZNF232, ZNF835, KLF2, ZNF578, PPARG, PITX2, SSH3, UNCX, ZHX2, ESRRA, MAX, GBX2, ZNF589, ZNF837, ZNF281, ZNF148, ATF4, EXOC2, DPRX, RFX4, PITX3, MLXIP, TCF7, TBX21, NPAS3, PBRM1, ZNF274, HOXC12, SLC22A4, ZNF699, ZNF875, MEIS1, TCF12, ZBTB35, ZHX3, ZNF707, ZBTB39, USF2, GATA6, ZNF136, STAT3, TLX2, SALL1, TSHZ3, HOXC6, ZNF410, PRRX1, IKZF4, ZNF561, ZBTB24, DHX34, ZBTB20, SP6, SMAD7, ZIC1, ZIM3, TGIF2LY, BARHL2, ZNF821, DNAJC2, OTOP3, YBX1, TFAP2E, ZNF33B, ALX1, ISX, ZNF343, ZNF85, MEIS3, ZNF19, THAP1, PSMD12, INSM1, DEAF1, TP53, PLEK, MNX1, NRL, CUX1, RERE, NFYC, ZNF304, HOXC4, LIN28B, RXRB, GABPB1, LHX5, HSF4, TBX5, TBX10, ZNF710, ZNF597, CPXCR1, RARB, ZEB1, ZNF684, ZNF213, ZNF776, DMRTB1, FOXR1, LBX1, ZNF618, GLI1, ZXDB, NPAS4, ZNF687, TOX3, ZNF827, FOXL1, POU6F2, SETDB1, ZNF658, AFF1, CUL3, SOX8, ZNF738, ARID3A, FMNL2, ZNF417, MECP2, ZNF556, BCL6, HEY1, TWIST1, ZNF609, EOMES, FOXP1, ZBTB26, ZNF227, ZNF721, HOXC11, TFCP2L1, NEUROG3, ZC3H10, POU3F2, ZNF613, NR2F1, ZNF474, PDX1, CUL5, MKRN3, ZNF229, KCMF1, ZNF23, ZNF679, KLF3, SEMA4A
Column: pone.0251032.s002.xlsx-Enrichr_Submissions_TF-Gene_Coo-Term
Caption: See **S2 Table**  Potential TFs that target identified genes (in S1 Table) identified by Enrichr.(XLSX)  Click here for additional data file

Paper: PMC8148352
